Paper: PMC13677009 (part 1 of 4)
Gene lists read by software from the paper's tables and supplementary files (Rummagene). Names were converted to human gene symbols, whatever the organism studied; row order is not kept.

Column: develop-153-205552-TableS1.xlsx-DEGs_d6_hPSC_FG_RA_upreg-symbol; develop-153-205552-TableS1.xlsx-common_RA_activated-day6_human_PSC_FG_2uM_RA_up-regulated_n_2142_genes
Genes (1852): AADACL4 AASDHPPT ABCA1 ABCA10 ABCA12 ABCA3 ABCA4 ABCA5 ABCB4 ABCC1 ABCC4 ABCD3 ABHD13 ABHD8 ABLIM1 ACACA ACAN ACBD7 ACKR1 ACKR3 ACOX2 ACP6 ACSL1 ACSL4 ACSM3 ACTR6 ADA ADAM22 ADAM9 ADAMTS14 ADAMTS15 ADAMTS16 ADAMTS19 ADAMTS4 ADAMTSL4 ADAT2 ADD2 ADD3 ADGRG6 ADGRL3 ADM AFF1 AFF2 AFP AGO1 AHCYL1 AHI1 AK1 AK3 AK4 AK7 AK8 AK9 AKAP1 AKAP12 AKNA AKR1A1 AKR1D1 ALAS2 ALG13 ALG14 ALG6 ALX3 AMBP AMDHD1 AMFR AMHR2 AMIGO2 AMMECR1L AMN1 ANG ANGPTL2 ANKDD1A ANKDD1B ANKHD1 ANKRD13B ANKRD28 ANKRD36C ANKRD42 ANKRD44 ANKRD46 ANKRD53 ANO1 ANP32D ANTXR1 ANTXR2 ANXA3 ANXA6 AOC3 AOX1 APBA1 APC2 APIP APLNR APOA1 APOA2 APOB APOC1 APOL2 APOM APOO APPL2 AQP4 ARAP2 AREG ARFGEF3 ARFRP1 ARHGAP10 ARHGAP29 ARHGAP6 ARHGEF25 ARK2C ARL15 ARL4C ARL6 ARMC2 ARMC3 ARMH1 ARMH4 ARPC1B ARRDC4 ARSG ARSL ASAH1 ASAP2 ASAP3 ASB9 ASH2L ASPNAT ASRGL1 ATF7IP2 ATG2A ATG9B ATOH8 ATOSA ATP10B ATP13A3 ATP2B1 ATP2C2 ATP5ME ATP6V0A4 ATP6V1D ATP8B1 ATXN2 AZIN2 B3GALNT2 B3GLCT B3GNT5 B3GNT7 B4GALNT3 B4GALT6 BAALC BAG2 BATF BAZ1A BBC3 BBOF1 BBS12 BBS4 BBS9 BCAN BCL3 BCO2 BDH2 BDNF BEND4 BEND5 BHLHE40 BICC1 BICD1 BIN1 BIVM BMI1 BMP2K BMP5 BMP8B BMPR1B BNC1 BOP1 BORCS5 BRICD5 BTG3 BTN3A1 BTN3A2 C12orf75 C14orf132 C1QL2 C1R C1orf226 C1orf54 C21orf91 C22orf23 C2orf15 C2orf72 C2orf81 C3orf80 C5 C6orf118 C7orf57 C9orf72 CACHD1 CACNA1D CACNG6 CACNG8 CADM3 CADPS CALB2 CALCA CALCB CALM1 CAMK1G CAMK2D CAMK2N1 CAMK4 CAMKK2 CAND2 CAPN13 CAPN6 CAPS2 CAPSL CARD10 CARD11 CARM1 CARMIL1 CASD1 CAST CASTOR2 CASZ1 CATIP CATSPERG CAV2 CAVIN3 CBFA2T3 CBLC CCDC126 CCDC148 CCDC157 CCDC160 CCDC167 CCDC169 CCDC170 CCDC191 CCDC38 CCDC40 CCDC50 CCDC60 CCDC66 CCDC69 CCDC88A CCKBR CCL2 CCNA1 CCNDBP1 CD22 CD24 CD274 CD46 CD47 CD52 CD72 CD74 CD82 CD83 CDADC1 CDC37L1 CDH12 CDH18 CDH26 CDH6 CDH7 CDHR3 CDIN1 CDK20 CDK5 CDK5R1 CDK6 CDKL2 CDKN1C CDKN2A CDKN2B CDV3 CEBPA CEBPZOS CELSR1 CENPM CENPV CEP126 CEP128 CEP57L1 CEP70 CERS4 CETN2 CFAP100 CFAP144 CFAP157 CFAP184 CFAP210 CFAP251 CFAP263 CFAP276 CFAP300 CFAP43 CFAP44 CFAP45 CFAP46 CFAP47 CFAP52 CFAP54 CFAP57 CFAP61 CFAP65 CFAP69 CFAP70 CFAP73 CFAP74 CFAP77 CFAP90 CFAP91 CFAP92 CFAP95 CFAP96 CFAP99 CGA CGREF1 CHCHD10 CHCHD6 CHD3 CHIC2 CHMP2B CHN1 CHPT1 CHRDL2 CHRNA5 CHST15 CHST2 CHST3 CHST9 CIBAR1 CIMAP1B CIMAP3 CIMIP5 CISD1 CITED4 CLCN5 CLDN18 CLDN2 CLEC19A CLGN CLIC2 CLIC5 CLIP1 CLMB CLSTN2 CLTRN CMC1 CMPK1 CNFN CNGA4 CNOT6L CNR1 COA6 COBL COL18A1 COL22A1 COL6A6 COL7A1 COL9A2 COLEC11 COMMD3 COMTD1 CORO1A COX16 COX5A CPA1 CPEB3 CPM CPN1 CPQ CPS1 CRACDL CREBRF CRHBP CRIM1 CRIP2 CRIP3 CRISPLD2 CRLF1 CRTAC1 CRYBG1 CRYGN CRYZL1 CSF1 CSF1R CSF3R CSRNP3 CTHRC1 CTIF CTSB CTSC CTSH CTSL CUBN CXCL11 CYB5A CYB5R4 CYBA CYP11A1 CYP26A1 CYP26B1 CYP27A1 CYP2C8 CYP2R1 CYP39A1 CYP4V2 CYP4X1 CYYR1 DACH1 DACT1 DACT2 DAW1 DCBLD1 DCC DCDC1 DCDC2 DCLK1 DCLK2 DCPH1 DCTN3 DCX DDC DDX1 DDX3Y DECR1 DENND2C DENND4C DENND6B DEPP1 DEPTOR DERA DGAT1 DGKA DGKH DGKI DHRS3 DIMT1 DIO1 DIO2 DIO3 DIPK1A DLEU7 DLG1 DLL1 DNAAF1 DNAAF11 DNAAF3 DNAAF4 DNAAF8 DNAH1 DNAH11 DNAH14 DNAH5 DNAH6 DNAH7 DNAH9 DNAI1 DNAI2 DNAI3 DNAI4 DNAI7 DNAJB13 DNAJB4 DNAJB5 DNAL1 DNALI1 DNER DNPH1 DOC2B DOCK11 DOCK4 DOCK8 DOCK9 DPEP1 DPY19L2 DPYD DPYSL3 DPYSL5 DRAP1 DRC1 DRC10 DRC2 DRC3 DRC7 DRC9 DRICH1 DSC2 DST DTD2 DTNB DTX3L DUSP15 DUSP16 DUSP18 DUSP4 DUSP9 DYDC2 DYNC1I2 DYNC2I1 DYNC2LI1 DYNLT1 DYNLT2B DYNLT5 DYRK3 DYSF ECEL1 ECH1 EDARADD EDEM1 EEF1E1 EEF2K EFCAB10 EFCAB12 EFCAB6 EFCAB7 EFHB EFHC1 EFHC2 EFNA2 EFR3B EHF EIF1AY EIF1B EIF2AK2 EIF3K EIF4E3 EIF4EBP1 ELAPOR1 ELF3 ELMOD1 ELOVL5 ELOVL7 EML3 EML5 ENKUR ENO3 ENO4 ENPP2 ENPP4 ENPP5 EPB41L3 EPB41L4A EPDR1 EPHB3 EPHX2 EPOP EPS15L1 ERAP1 ERGIC2 ERI3 ERLN ERO1B ERRFI1 ERVFRD-1 ERVMER34-1 ESYT3 ETHE1 ETNK1 ETS2 EVI5 EXPH5 EZR F2 F2R FA2H FAH FAM107A FAM107B FAM135B FAM149A FAM162B FAM163A FAM167A FAM184A FAM20A FAM20C FAM221A FAM227A FAM229B FAM43B FAM47E FAM76A FAM81B FAM89A FANK1 FAXC FAXDC2 FBLN1 FBLN2 FBXL13 FBXW12 FBXW9 FER1L6 FERMT1 FEZ1 FGA FGB FGD3 FGF2 FGFR4 FGGY FHAD1 FHIP2A FKBP14 FKBP4 FKBP7 FLT3 FMC1 FNDC11 FNDC3A FNIP2 FOSL2 FOXA1 FOXA2 FOXJ1 FOXP1 FOXP4 FRMD4B FRMD5 FRMD6 FRMPD4 FSAF1 FSD1L FSIP1 FSTL5 FTCD FUBP1 FUT9 FUZ FXYD2 FZD4 FZD7 G0S2 GABRB1 GABRB2 GADD45G GAL3ST4 GALC GALNT16 GALR2 GARRE1 GAS6 GATA4 GATA5 GATA6 GBX2 GCA GCGR GCLM GDF15 GDF7 GDPD1 GDPGP1 GFRA1 GFRA3 GJA10 GK GLB1 GLB1L2 GLDC GLIS2 GLP1R GLRB GLS GMIP GNAL GNAO1 GNG2 GNPAT GOLGA6L2 GOLGA6L9 GOLGA7B GOLIM4 GPA33 GPC2 GPC6 GPHN GPM6A GPR135 GPR137B GPR137C GPR160 GPR19 GPR27 GPR37L1 GPRIN3 GPT2 GPX2 GRAMD1C GRB14 GRB7 GREM1 GRK4 GRK5 GSAP GSTA4 GSTM3 GSTM4 GTF2A2 GTF2E2 GTF2H4 GUCA1B GUCY1A1 GUCY1A2 GUCY1B1 GULP1 GXYLT2 GYPC H2AC25 HABP2 HABP4 HAS3 HDAC11 HECTD4 HECW1 HEPACAM2 HERC6 HES1 HES6 HES7 HEXB HEY2 HFM1 HIBCH HIVEP2 HIVEP3 HK2 HLA-DOA HLA-DPB1 HMGA2 HMGN5 HMOX1 HNF1B HNF4A HNF4G HNRNPCL1 HOGA1 HOXA1 HOXA2 HOXA3 HOXB1 HOXB2 HOXB3 HOXB4 HOXC4 HPCAL1 HPDL HPRT1 HPSE HPX HRH2 HRK HS3ST3A1 HS3ST3B1 HS3ST5 HS6ST3 HSD11B2 HSD17B11 HSD17B8 HSPA12A HSPB8 HSPE1 HSPG2 HTATIP2 HTR1B HTRA3 HYDIN HYKK IBTK IDH1 IDH2 IDH3A IER5L IFFO2 IFI16 IFI6 IFIH1 IFNAR1 IFNAR2 IFNE IFT122 IFT172 IFT22 IFT27 IFT56 IFT57 IFT74 IFT88 IGF1 IGF2 IGFBP2 IGFBP3 IGFBP5 IGFBP6 IGFL4 IGSF11 IHH IKZF4 IL1RAPL1 IL6ST IMPA2 INMT INSIG1 INSM2 INSR INSYN1 INTS8 IP6K3 IPO4 IQCK IQGAP2 IQUB IRAK1BP1 IRAK4 IRF2 ISG20 ISM2 ISX ISYNA1 ITGA11 ITGA3 ITGB1BP2 ITGB2 ITIH5 ITLN1 ITLN2 ITPR3 JADE2 JAK1 JAZF1 JHY JTB KALRN KANK4 KATNAL1 KATNAL2 KATNB1 KATNBL1 KBTBD11 KBTBD3 KCNAB2 KCNB1 KCND2 KCNF1 KCNG1 KCNIP4 KCNJ13 KCNJ14 KCNJ16 KCNJ4 KCNK12 KCNK3 KCNQ2 KCNQ4 KCNS3 KCTD14 KDM1A KDM4C KDM7A KDSR KHDRBS2 KIAA0513 KIAA1549L KIDINS220 KIF13B KIF21B KIF26B KIF27 KIF9 KIFAP3 KIFC3 KISS1R KIT KLF13 KLF3 KLF4 KLHDC2 KLHDC7A KLHL24 KLHL31 KLHL32 KLRG1 KPNA3 KPNA5 KREMEN1 KRT15 KRT18 KRT4 KRT7 KRT79 KRT8 KYAT1 L1TD1 L3MBTL4 LAD1 LAMB3 LAMC1 LAMP2 LAMP3 LANCL1 LAPTM4A LARGE1 LARP4B LBH LBX2 LCA5 LCORL LCP1 LDHB LEFTY2 LEMD1 LGALS3BP LGALS8 LGALSL LIF LIMCH1 LIN7A LINGO1 LINGO3 LIPC LIPT1 LMNTD2 LNP1 LNX1 LOC100996696 LOC102724560 LONRF2 LOXL1 LPAR1 LPIN2 LPXN LRATD1 LRCH1 LRFN1 LRGUK LRP2 LRP2BP LRP3 LRRC10B LRRC20 LRRC23 LRRC3 LRRC34 LRRC4 LRRC43 LRRC49 LRRC55 LRRC73 LRRC9 LRRIQ1 LTA4H LYRM1 LYST LZTS1 MAB21L4 MAD2L2 MAG MAIP1 MAK MAN1A1 MAN2A2 MAP1LC3C MAP2 MAP3K21 MAP3K8 MAP4K1 MAP4K5 MAP6 MAP9 MAPK12 MAPK15 MAPK4 MAPRE3 MASP1 MBP MCRIP2 MDFIC MDGA2 MDK MDM2 ME2 MECOM MED27 MEGF6 MEIS1 MEIS2 MERTK MET METRN METTL5 MEX3B MFAP2 MFSD2A MFSD6 MGAT4A MGAT5 MGAT5B MICOS10 MICU3 MID1IP1 MINDY1 MINDY2 MIPEP MISP3 MITF MLF1 MLLT1 MLLT11 MLXIP MMP11 MMP2 MNS1 MNX1 MOBP MOCS1 MORN3 MPC1 MPC2 MPP1 MPPED2 MPRIP MRAP2 MRAS MRPL12 MRPL32 MRPS15 MSR1 MSRB2 MTCH2 MTCL1 MTMR7 MTNR1A MTR MTSS1 MTTP MUC16 MVP MYB MYBL1 MYCL MYCN MYLIP MYLK3 MYO3B MYO9A MYT1 NAAA NAALAD2 NABP1 NAE1 NAF1 NANOS1 NANP NAP1L1 NAP1L3 NARF NAT1 NAT8 NBEA NCR3LG1 NDNF NDUFA3 NDUFA5 NDUFAF2 NDUFB6 NDUFC1 NDUFC2 NDUFS2 NDUFS7 NEDD4L NEIL2 NEK11 NEK3 NEK5 NENF NEURL2 NFATC2 NFE2L2 NFE2L3 NFKBIZ NGEF NHS NIBAN1 NICOL1 NID1 NIPAL2 NIPSNAP2 NIPSNAP3A NIT2 NKAIN1 NKAIN3 NKD2 NLGN1 NLRP14 NME5 NME7 NME9 NMNAT2 NMU NMUR1 NOL4 NOS1AP NPC1L1 NPHP1 NPPB NPY1R NPY5R NR1D1 NR1I2 NR2C1 NR2F1 NR2F6 NR5A2 NRIP1 NRK NRXN3 NSG1 NT5M NTPCR NUDT11 NUP62CL NXPE3 OAF ODAD2 ODAD3 ODAD4 ODAM OLFML1 OLFML2B OMA1 ONECUT1 ONECUT2 OPA1 OPRK1 OSBPL1A OSBPL6 OSCP1 OSR1 OTUD1 OTUD7B OTULINL OXTR P2RX3 P2RY2 PAAF1 PABIR2 PABIR3 PACC1 PACRGL PAGE4 PAIP2B PARM1 PARP12 PARP14 PBX1 PCBD1 PCBP4 PCCA PCDH17 PCDHA2 PCDHB4 PCDHB7 PCSK1N PCTP PCYT2 PDE10A PDE11A PDE3B PDE9A PDGFA PDGFRA PDHA1 PDHA2 PDK1 PDK4 PDLIM1 PDLIM5 PDZD7 PDZRN3 PDZRN4 PELI2 PEMT PER2 PEX2 PEX3 PGAP1 PGBD4 PGBD5 PGCKA1 PGM2 PGM2L1 PGPEP1 PHACTR1 PHACTR2 PHF14 PHF24 PHF6 PHLDA1 PHLPP1 PHTF1 PHTF2 PHYH PIERCE1 PIERCE2 PIEZO1 PIEZO2 PIGN PIH1D2 PIK3CA PIK3R3 PKIG PKN2 PLA1A PLA2G7 PLAA PLAAT3 PLAAT5 PLAG1 PLBD1 PLCB1 PLEK2 PLEKHA3 PLEKHA6 PLEKHA8 PLEKHF1 PLEKHG3 PLOD2 PLPP6 PLPPR1 PLS1 PLTP PM20D2 PMEL PMEPA1 PNMA8C PNP PNPT1 PODXL2 POLB POLR2I POMC POPDC1 POPDC3 POTEF PPA1 PPA2 PPEF1 PPFIBP2 PPID PPIL6 PPM1J PPP1R13B PPP1R14A PPP1R2 PPP1R3D PPP2R5A PPP4R4 PREP PREX2 PRIMA1 PRIMPOL PRKAB2 PRKAR1A PRKCA PRKCG PRKD1 PRLHR PRMT2IP PRMT3 PROSER2 PRPS1L1 PRPS2 PRR15 PRR29 PRSS1 PRSS2 PRSS22 PRXL2A PRXL2C PSMA1 PSMA3 PSMB8 PSME1 PTAR1 PTBP2 PTCHD4 PTGIS PTGR3 PTGS2 PTN PTP4A3 PTPRN2 PTPRT PTPRU PTPRZ1 PUS7L PXDC1 PYGB QKI QPCT RAB11FIP4 RAB24 RAB27B RAB29 RAB2A RAB36 RAB3A RABAC1 RABGAP1L RADX RANGRF RAP1GAP2 RAPGEF4 RARA RARB RARG RASL11A RASL11B RASSF10 RASSF4 RASSF6 RASSF9 RBKS RBM11 RBM20 RBM41 RBM43 RBM45 RBP1 RBPMS RBX1 RCAN2 RCHY1 RCOR2 RDH16 REC8 REEP3 RELN RESF1 RFX2 RFX3 RFX6 RGL1 RGN RGS17 RHBDL3 RHOBTB1 RHOU RIBC1 RIBC2 RIDA RIMS4 RIN2 RIN3 RIPK4 RIPOR2 RIPPLY3 RNASE1 RNF125 RNF128 RNF138 RNF150 RNF157 RNF169 RNF182 RNF207 RNF208 RNF43 ROBO2 ROGDI ROPN1L RPGR RPIA RPL18A RPL24 RPS10 RPS12 RPS21 RPS28 RPS6KA6 RRP12 RSAD1 RSPH1 RSPH14 RSPH3 RSPH4A RSPO3 RSRP1 RTN4IP1 RTN4RL2 RUBCNL RUVBL1 RWDD3 S100A13 S100A14 S100A16 S100A6 SACK1F SACS SAMD12 SAR1B SARM1 SATB2 SAXO4 SCAMP1 SCARB2 SCD SCFD1 SCMH1 SCML1 SCN11A SCN4B SDCBP SDK1 SEC14L5 SELENOP SEMA4G SEMA6A SEMA6C SEPTIN12 SERINC2 SERINC3 SERPINA11 SERPINA5 SERPINB5 SERPINB9 SERPINE1 SERPINF1 SERPINF2 SESN1 SESTD1 SETDB2 SFMBT1 SFRP5 SFXN4 SGK3 SGMS1 SGTB SH3RF2 SH3YL1 SHB SHFL SHISAL2A SIM1 SIPA1 SIPA1L3 SKA1 SKAP2 SLC10A4 SLC10A5 SLC16A10 SLC16A14 SLC16A6 SLC16A7 SLC17A8 SLC18A2 SLC18B1 SLC1A1 SLC1A3 SLC22A23 SLC22A5 SLC23A2 SLC24A3 SLC25A12 SLC25A14 SLC25A19 SLC25A27 SLC25A35 SLC25A36 SLC29A3 SLC29A4 SLC2A12 SLC2A4 SLC30A10 SLC30A4 SLC30A7 SLC34A2 SLC35A1 SLC35D2 SLC35D4 SLC35F1 SLC35F2 SLC36A4 SLC37A1 SLC38A6 SLC43A1 SLC43A3 SLC44A3 SLC44A5 SLC45A3 SLC46A3 SLC4A4 SLC4A7 SLC4A8 SLC67A2 SLC6A12 SLC6A15 SLC6A16 SLC9B2 SLCO4A1 SLCO5A1 SLFN13 SLIT1 SLIT2 SMAP1 SMIM10L2A SMIM32 SMKR1 SMOC1 SMOC2 SMPD1 SMS SNX30 SNX32 SNX33 SNX4 SOAT1 SOAT2 SOBP SOCS2 SOHLH2 SORBS1 SORBS2 SORCS3 SORL1 SORT1 SOX11 SOX21 SOX3 SP8 SPA17 SPACA9 SPAG1 SPAG17 SPAG4 SPAG6 SPAG8 SPAST SPATA13 SPATA17 SPATA25 SPATA6 SPATA6L SPATA7 SPATS2L SPEF1 SPEF2 SPG21 SPICE1 SPINK1 SPINT2 SPMIP6 SPOCK2 SPON1 SPON2 SPSB4 SPTBN2 SPTBN5 SPTLC3 SPTSSA SRCIN1 SREBF1 SRGAP1 SRGAP3 SRI SRPRB SRRM4 SRY ST3GAL6 ST6GAL1 ST6GAL2 ST6GALNAC3 ST6GALNAC4 ST6GALNAC5 ST7 ST8SIA1 ST8SIA3 ST8SIA6 STAC STAMBPL1 STAR STARD10 STARD5 STARD8 STAT4 STAT5B STC2 STEAP2 STEAP3 STIM1 STK17A STK26 STK31 STK33 STK38L STMND1 STOX2 STPG1 STRN STX11 STX18 STX7 STXBP1 STXBP4 SULT1C2 SULT2B1 SUN2 SUPT3H SUSD3 SUSD6 SYCP2L SYNDIG1 SYNDIG1L SYNE1 SYNJ1 SYP SYT10 SYT16 SYT17 SYT6 SYT9 SYTL3 SYTL4 TAF1D TAFA3 TAGLN3 TANC1 TAOK3 TAP2 TAPBP TARBP1 TAS2R4 TATDN1 TAX1BP3 TBC1D1 TBC1D19 TBC1D32 TBC1D8 TBC1D8B TBC1D9 TBCD TBL1Y TBPL1 TBXAS1 TCAIM TCEA1 TCF21 TCF7 TCP11L2 TCTN1 TECR TEKT1 TEKT2 TEKT5 TENT2 TES TET2 TEX9 TFPI TGFB2 TGFB3 TGM2 THAP2 THOC7 THRA THSD4 THSD7B THYN1 TIAM2 TIGD4 TINAGL1 TIPARP TLCD2 TLCD4 TLCD4-RWDD3 TLN1 TMEM100 TMEM102 TMEM107 TMEM108 TMEM120A TMEM123 TMEM135 TMEM144 TMEM147 TMEM150C TMEM170B TMEM171 TMEM178A TMEM178B TMEM182 TMEM200C TMEM229B TMEM231 TMEM232 TMEM268 TMEM47 TMEM50A TMEM59 TMEM65 TMEM67 TMEM86A TMEM94 TMPRSS11E TMPRSS2 TMT1A TMX4 TNFRSF13C TNFSF15 TNS3 TOB1 TOMM40L TOMM7 TOP2B TOX3 TP53INP2 TPPP3 TRABD2A TRABD2B TRAF3 TRDMT1 TRIM17 TRIM5 TRIM67 TRPM2 TRPS1 TSEN2 TSGA10IP TSHZ1 TSHZ2 TSNAXIP1 TSPAN11 TSPAN19 TSPEAR TTC13 TTC21A TTC23L TTC3 TTC6 TTC8 TTC9 TTLL10 TTLL11 TTLL9 TTR TUBB4A TUNAR TXNIP TXNRD1 TYMP UBALD2 UBE2D1 UBE2E1 UBE2Q2 UBE2QL1 UBE2T UBXN10 UBXN11 UCKL1 UGT8 UPP1 UQCRC1 USF3 USP27X USP3 USP30 USP45 UTRN UVRAG UXS1 VAMP4 VANGL1 VARS1 VAT1 VEGFA VEPH1 VIM VPS13C VPS13D VSIR VSTM5 VTN VWA2 VWA3A VWA5B1 VWCE VWDE WARS1 WASF3 WDR17 WDR19 WDR3 WDR35 WDR38 WDR81 WDR86 WHRN WIPF3 WIPI1 WNK2 WNK4 WNT11 WWC1 XIRP1 XKRX XPR1 YAF2 YTHDF1 ZBBX ZBTB16 ZBTB46 ZC2HC1C ZC3H12A ZC3H8 ZCCHC2 ZCCHC7 ZDHHC1 ZDHHC14 ZDHHC23 ZFHX3 ZFHX4 ZFP64 ZFPM1 ZFPM2 ZKSCAN1 ZMAT3 ZMIZ1 ZMYND10 ZNF214 ZNF215 ZNF367 ZNF391 ZNF44 ZNF474 ZNF487 ZNF503 ZNF609 ZNF703 ZNF711 ZNF747 ZNF764 ZNF804A ZNF827 ZNRF2

Column: develop-153-205552-TableS1.xlsx-DEGs_d6_hPSC_FG_RA_downreg-symbol; develop-153-205552-TableS1.xlsx-common_RA_suppressed-day6_hPSC_2uM_RA_downregulated_n_1893_genes
Genes (1530): A2M ABCA7 ABHD11 ABHD17A ABHD2 ABL1 ACADL ACOT11 ACP3 ACTA1 ACTA2 ACTB ACTC1 ACTG1 ACTN3 ACVRL1 ADAM19 ADAM28 ADAM33 ADAMTS1 ADAMTS17 ADAMTS18 ADAMTS5 ADAMTS6 ADAMTSL3 ADAMTSL5 ADCY8 ADGRL2 ADGRL4 ADM2 ADPRH ADRA1A ADRA2A ADRA2B ADRA2C AEBP1 AFAP1L1 AGAP4 AGAP6 AGAP9 AGPAT2 AHR AJAP1 AJM1 AK5 ALAD ALCAM ALDH1A3 ALPK2 ALX1 AMDHD2 AMOT AMPH ANGPT4 ANGPTL4 ANK2 ANKMY2 ANKRD1 ANKRD18A ANKRD6 ANKRD65 ANLN ANO10 ANO2 ANO7 ANOS1 ANPEP AP1AR AP4S1 APBB2 APCDD1 APELA APLN AQP3 AR ARC ARGLU1 ARHGAP18 ARHGAP22 ARHGAP23 ARHGAP24 ARHGAP27 ARHGAP31 ARHGAP32 ARHGEF19 ARHGEF3 ARHGEF35 ARHGEF5 ARID3A ARID3B ARID5B ARL17A ARL4D ARSI ARTN ASF1B ASS1 ASTN2 ATF4 ATF5 ATG16L2 ATP13A4 ATP1A2 ATP1B2 ATP5MGL ATP8A2 AUNIP AURKA B3GALT1 B3GALT5 B3GNT2 B3GNT8 B3GNT9 BACH2 BAMBI BBOX1 BCAR1 BCAR3 BCL9L BCOR BEND6 BEND7 BHLHA15 BIK BMP2 BMP3 BMP4 BMP8A BOC BOK BSPRY BTN1A1 C10orf95 C18orf54 C1GALT1 C1QL4 C1QTNF1 C1orf21 C2CD4C C2orf92 C3 C3orf52 C6orf141 C8orf48 C8orf58 C8orf82 CA10 CA2 CABS1 CACNA2D1 CACNA2D4 CADM2 CADPS2 CALCR CALHM2 CALHM5 CALU CAPN5 CASQ1 CAV1 CAVIN1 CBLN1 CBX4 CBX8 CCDC102A CCDC149 CCDC178 CCDC183 CCDC3 CCDC80 CCDC81 CCDC88B CCN1 CCPG1 CD109 CD248 CD34 CD44 CD9 CD93 CDC14C CDC6 CDCA5 CDCP1 CDH5 CDH8 CDHR1 CDKN3 CDO1 CDR2 CELF4 CEMIP2 CENPW CEP55 CER1 CES3 CFLAR CFTR CGB7 CGNL1 CHGA CHL1 CHRNA10 CHST1 CHST7 CHSY3 CIAPIN1 CIC CIROP CITED2 CLCF1 CLCNKB CLDN1 CLDN10 CLDN19 CLDN4 CLDN5 CLEC1A CLIP3 CLMN CLMP CLVS2 CMTM8 CMYA5 CNIH3 CNN1 CNN2 CNNM4 CNTN3 CNTN4 CNTN5 CNTN6 CNTNAP1 COL11A1 COL13A1 COL15A1 COL17A1 COL19A1 COL3A1 COL4A3 COL4A4 COL4A6 COL8A1 COLEC12 COMMD2 CORIN CORO2B CPAMD8 CPEB2 CPED1 CPNE2 CPNE8 CPT1C CPTP CREB3L1 CRIPTO3 CRMP1 CRPPA CRX CRYBG2 CRYM CSGALNACT1 CSMD3 CSNK2A3 CSPG4 CSRP1 CST1 CST4 CTDSPL CTSV CTTNBP2 CUEDC1 CX3CL1 CXCL12 CXCL14 CXCR4 CYB5D2 CYP1B1 CYP26C1 CYP27B1 CYP27C1 CYP2C9 CYP2J2 DAB2 DACH2 DAG1 DAPK3 DBNDD2 DCAF8 DDIT3 DDIT4L DDR2 DDX11 DEGS2 DGKK DHCR24 DHFR DHRS4L2 DIAPH1 DIAPH3 DIPK2B DIRAS1 DISP1 DKK1 DKK2 DLC1 DLG2 DLG4 DLGAP3 DLK1 DLX5 DLX6 DMBX1 DMRTA1 DMRTA2 DNAJC22 DNAJC24 DOCK3 DOK3 DOK4 DOK6 DPP4 DPP6 DRC4 DRD4 DRD5 DSE DSEL DTX1 DUSP10 DUSP26 DUSP5 DUSP8 DYNC1I1 DYNLL2 DYRK2 EBF2 EBF3 ECE1 ECHDC2 ECM2 EDA EDN1 EDN3 EDNRB EEA1 EEF1A1 EEF1A2 EFEMP2 EFNA1 EFNA5 EFNB2 EGF EGFL7 EGFLAM EGLN2 EGR1 EGR3 EGR4 EHD2 EHD3 EID3 EIF2S3B EIF3C EIF4B EIF5A2 EIF5AL1 ELAVL2 ELF4 ELK3 ELL2 ELMO1 ELOVL2 ELOVL4 ELP4 EME2 EMILIN1 EMILIN2 EMP1 ENG ENOX2 ENPEP ENTPD2 EOLA2 EOMES EPB41L2 EPHA2 EPHA3 EPHA7 EPHB1 EPHB6 EPOR EPPK1 EPS8 EPS8L2 EPSTI1 ERBB4 ERCC6L ERG ERICH2 ERMAP ERMN ERMP1 ERN1 ERP27 ERVH48-1 ESAM ESM1 ESPN ESRRG ETS1 ETV4 ETV5 EVX1 EXT1 EYA1 F10 F2RL2 F3 F7 F8A1 FAAH2 FABP7 FAM124A FAM124B FAM131B FAM161A FAM168A FAM181B FAM241A FAM3C FAM43A FAR2 FAT4 FBLL1 FBLN5 FBXO38 FBXW4 FCHSD2 FCN3 FEN1 FERMT2 FES FGD5 FGF10 FGF16 FGF18 FGF20 FGF5 FGF8 FGFR3 FHL2 FHL3 FIBIN FICD FILIP1 FKBP1C FLI1 FLNA FLNC FLRT2 FLT1 FLT4 FMNL1 FMNL3 FMO4 FOLR1 FOS FOSB FOXC1 FOXC2 FOXD1 FOXE1 FOXF2 FOXG1 FOXI2 FOXI3 FOXL1 FOXM1 FOXN3 FREM1 FRK FRMD3 FRZB FSBP FSTL1 FUT8 FYB2 FYN FZD1 FZD5 FZD9 GAB2 GABARAP GABRA5 GABRB3 GABRG1 GAD1 GADL1 GALNT10 GALNT14 GALNT7 GAREM1 GARIN1B GARIN5A GAS1 GAS7 GATA3 GBE1 GCNT1 GDF6 GDPD5 GEM GGN GHDC GINS3 GIPC3 GIPR GJA5 GLI1 GLI2 GLI3 GLIS3 GLT1D1 GLUD2 GLYCTK GMCL2 GNB3 GNG11 GOLGA8A GOSR2 GPC3 GPC4 GPD1L GPHRA GPR146 GPR162 GPR3 GPR37 GPR50 GPR87 GPRASP1 GPSM3 GPX1 GPX3 GRAMD1B GRAMD2B GREB1 GREB1L GRHL1 GRIA3 GRID2 GRIK1 GRIK3 GRIK4 GRIK5 GRM3 GRM8 GSC GSTA2 GSTT2 GTF2IRD2B H2AX H2BC12 H3-3A H3-5 HAAO HAND1 HAS2 HBA1 HBA2 HBB HBEGF HCFC1R1 HCN1 HECA HESX1 HEXIM1 HEXIM2 HEY1 HIF3A HJURP HLA-B HLA-C HMCN1 HMGCS2 HMGN2 HNMT HNRNPA1L3 HPD HPGD HRAS HRH3 HS6ST2 HSBP1L1 HSD3B7 HSPA12B HSPA1A HSPA5 HSPB1 IBA57 ICAM2 ID1 ID2 ID3 ID4 IDNK IER3 IER5 IFI27L2 IFIT1 IFITM1 IFITM3 IGDCC4 IGFBP7 IGFBPL1 IGSF21 IGSF8 IKBKE IKBKG IKZF2 IL11 IL18 IL4R ILDR2 INA INAFM1 INCA1 INKA1 INPP5J INSM1 INSRR INTS6 IQCN IQSEC2 IRAK3 IRF6 IRS1 IRS2 IRS4 IRX1 IRX2 IRX5 ISG15 ISL1 ISL2 ISM1 ITGA2 ITGA5 ITGA7 ITGA9 ITGAV ITGB4 ITGB8 ITM2A ITPR1 ITPRID1 JADE1 JAG1 JCAD JPH1 JPH2 JUND KANK1 KANK2 KAT2B KAZALD1 KBTBD7 KBTBD8 KCNA4 KCNA5 KCNB2 KCNC3 KCNE3 KCNE5 KCNH5 KCNIP2 KCNJ11 KCNJ2 KCNJ8 KCNK13 KCNMB1 KCNN2 KCNQ1 KCP KCTD12 KCTD16 KCTD21 KCTD7 KCTD8 KDM4D KDR KHDRBS3 KHK KIAA0040 KIAA1614 KIF16B KIF1A KIF26A KIF4B KIFC2 KIRREL1 KITLG KLF11 KLF5 KLF6 KLF8 KLHDC8A KLHDC8B KLHL14 KREMEN2 KSR1 L1CAM L3MBTL3 LAG3 LAMA3 LAMA4 LAMB2 LAMC2 LAMC3 LANCL2 LARP7 LASP1 LAYN LCTL LDB2 LDOC1 LFNG LGALS14 LGI1 LGI2 LGR5 LHFPL6 LIFR LIM2 LIMA1 LIN28A LIX1 LMCD1 LMO3 LMO7 LMTK1 LMX1A LOC102724250 LOX LOXL2 LPAR4 LPCAT4 LPL LRATD2 LRFN5 LRIG3 LRP10 LRP4 LRRC2 LRRC24 LRRC32 LRRC37A2 LRRC3B LRRC66 LRRN3 LSM12 LSM8 LTBP1 LTK LUM LURAP1L LY6E LYNX1 LYPD6 MAB21L2 MACC1 MACF1 MAF MAFB MAFF MAMDC2 MAMDC4 MAML2 MAML3 MANF MAP1B MAP1LC3B2 MAP3K6 MAPK11 MAPK8IP2 MARCHF4 MATN3 MBIP MBNL1 MC1R MCAM MCF2L2 MCM6 MCOLN2 MDFI ME1 MEA1 MED12L MEGF10 MEOX1 MEOX2 MFAP3L MFAP4 MFSD6L MICALL2 MID1 MIF MMP19 MMP25 MMRN2 MN1 MPP2 MRC2 MRGPRF MROH6 MSRB3 MST1 MST1R MSTO1 MSX2 MTERF4 MTFP1 MTMR11 MTUS2 MXRA5 MXRA8 MYC MYL11 MYL4 MYL9 MYLK MYO7A MYOCD MYORG MYRIP MYZAP N4BP3 NAB2 NACA2 NACAD NAGK NANOGP8 NAP1L5 NBPF10 NBPF11 NBPF12 NBPF14 NBPF15 NBPF20 NBPF26 NCALD NCAM1 NCK1 NCOA1 NDRG4 NDST3 NEBL NECAB1 NECAB2 NECTIN1 NECTIN2 NECTIN4 NEDD9 NEFL NEO1 NEXN NFASC NFATC1 NFATC4 NFKBIA NFKBID NGF NGFR NHSL2 NIBAN2 NIN NIPAL1 NKAIN4 NKD1 NKX2-3 NKX2-5 NKX2-6 NKX2-8 NKX3-2 NLGN3 NLGN4X NLGN4Y NODAL NOG NOMO2 NOS2 NOTCH1 NOTCH2 NOTCH4 NOX4 NOXA1 NPAS1 NPAS4 NPB NPFFR2 NPIPA1 NPIPB4 NPIPB5 NPL NPNT NPW NPY NQO1 NQO2 NR3C1 NR4A2 NR4A3 NRCAM NRGN NRIP3 NRP1 NRP2 NRXN1 NT5C2 NT5DC1 NT5E NTF4 NTMT2 NTN1 NTNG1 NTS NUAK2 NUDT17 NUDT4 NXPH3 NXPH4 NYNRIN OBSL1 OCA2 OIT3 OLFM1 OLFML2A OPTN OSBPL10 OSBPL3 OSBPL5 OSMR OTOGL OTX1 OTX2 P2RX2 P2RY1 P3H2 P4HTM PALD1 PALLD PALM3 PAM PAMR1 PAPSS2 PAQR4 PAQR9 PARD3B PARP10 PAX1 PAX7 PAX9 PBX2 PC PCDH1 PCDH10 PCDH11X PCDH12 PCDH19 PCDH7 PCDH8 PCDH9 PCDHGA11 PCDHGB7 PCDHGC3 PCDHGC4 PCOLCE2 PCP4L1 PCSK2 PCSK5 PCSK9 PDE1B PDE4A PDE4B PDGFRB PDLIM2 PDLIM7 PDPK1 PDPN PDYN PDZD2 PDZK1 PEA15 PECAM1 PEG10 PEX19 PFKP PGAM1 PGAM4 PGM1 PHC1 PHYHD1 PIAS3 PIK3CB PIK3R1 PILRA PIP4K2B PIP4P2 PITPNM2 PITX1 PITX2 PKD1L1 PKDCC PKMYT1 PKNOX1 PLA2G12B PLAC9 PLAGL2 PLCD1 PLCL1 PLCL2 PLCXD3 PLD5 PLEKHA5 PLEKHG4 PLEKHH3 PLEKHM2 PLEKHM3 PLEKHN1 PLEKHO2 PLK1 PLK2 PLLP PLP1 PLPP3 PLPP7 PLPPR2 PLPPR4 PLPPR5 PLS3 PLVAP PLXNA1 PLXNA2 PNCK PNMA2 PNMA3 PNMA6A PNPLA3 PNPO PODN POLD4 POLR2J3 POM121C POSTN POTEE POU4F1 POU5F1B PPFIA4 PPIA PPP1R18 PPP1R2B PPP1R3B PPP2R2B PPT2 PRDM6 PRDX6 PREX1 PRICKLE2 PRIM2 PRKCB PRKCH PRKG1 PRND PROCR PRR5L PRRG1 PRRG2 PRRT1B PRSS23 PRSS35 PRUNE2 PSAT1 PSD PSMC1 PSME3IP1 PTCHD1 PTGER4 PTK2B PTPN13 PTPRB PTPRE PTPRM PXN PYGL RAB17 RAB31 RAB6D RALB RAMP2 RASA1 RASEF RASGRP2 RASGRP3 RASIP1 RASSF3 RBBP8NL RBMXL1 RCAN1 RCAN3 RCOR3 RCSD1 RECQL4 REEP6 RELB REPS2 RERG RETREG1 REV3L REXO2 RFLNA RFTN2 RFX7 RGMA RGPD8 RGS16 RGS9 RHBDF1 RHOB RHOH RHOJ RIMS1 RIMS3 RIN1 RIPK1 RITA1 RNF144B RNF152 RNF185 RNF4 ROR1 ROR2 RPL29 RPS2 RSPO2 RSPRY1 RTL10 RTL5 RTN4RL1 RTTN RUMY1 RUMY2 RXRG S100A11 S100A8 S100A9 S1PR5 SALL1 SALL2 SAMD11 SAMD3 SAMD4A SAMD5 SAT1 SBK2 SBK3 SCEL SCHIP1 SCN4A SCN9A SCO2 SCP2 SCUBE1 SDC1 SDC4 SEC14L2 SELE SELENOM SEMA3D SEMA3F SEMA3G SERINC5 SERPINE2 SERPINI1 SERTAD3 SERTAD4 SERTM1 SGCB SGK1 SH2D3C SH3BGRL3 SH3GLB2 SH3RF1 SHC1 SHC2 SHISA2 SHISA6 SHISA9 SHISAL1 SHISAL2B SHMT1 SHROOM4 SIX1 SIX2 SIX3 SKIDA1 SLC10A3 SLC13A4 SLC15A2 SLC16A12 SLC16A3 SLC16A8 SLC1A4 SLC1A7 SLC22A15 SLC22A3 SLC22A31 SLC25A34 SLC26A2 SLC2A14 SLC2A3 SLC35F4 SLC38A2 SLC38A4 SLC38A5 SLC38A8 SLC40A1 SLC49A3 SLC49A4 SLC4A10 SLC4A11 SLC6A17 SLC7A8 SLC8A1 SLC8A2 SLC8B1 SLC9A9 SLCO4C1 SLIT3 SLITRK3 SLITRK5 SMAD2 SMAD7 SMAD9 SMAGP SMIM10 SMPDL3A SMTN SMTNL1 SMTNL2 SMYD2 SNAI1 SNAI2 SNAI3 SNCA SNCAIP SNTB1 SNX21 SNX7 SOCS6 SOD3 SORCS1 SOSTDC1 SOWAHB SOX10 SOX12 SOX14 SOX18 SOX2 SOX7 SP5 SP6 SPC25 SPDEF SPDL1 SPEG SPHK1 SPHKAP SPIN2B SPIN4 SPNS2 SPRED3 SPRN SPRY1 SPRY4 SPSB1 SRGAP2 SRGAP2B SRGAP2C SSBP2 SSC5D SSTR1 SSTR2 ST3GAL1 ST6GALNAC2 ST8SIA4 STC1 STK32A STK32B STK39 STMN3 STOM STX1B STYK1 STYXL2 SULF1 SULT2A1 SUPT4H1 SUSD4 SUSD5 SV2C SVEP1 SYDE2 SYK SYNPO SYT11 SYT2 SYT7 SYTL1 SYTL5 TACSTD2 TAF1L TAFA2 TAGLN TAL1 TAL2 TANC2 TBC1D10A TBC1D3L TBX1 TBX15 TBX18 TBX20 TBX3 TCEAL3 TCEAL5 TCEAL8 TCF19 TCF7L1 TCF7L2 TCIRG1 TDRD7 TEAD3 TEC TEDC1 TEKTIP1 TENM3 TENM4 TENT5B TERF2IP TEX15 TFCP2L1 TGFB1 TGFB1I1 TGFBI TGFBR2 TGFBR3 TGIF1 THAP12 THAP8 THBD THBS1 THOC3 THRB THSD1 THSD7A THY1 TIE1 TIMP1 TK1 TLCD3B TLE1 TLE6 TLL1 TM4SF1 TM4SF18 TM6SF1 TMA7 TMCC3 TMEM132D TMEM163 TMEM184A TMEM185B TMEM204 TMEM229A TMEM255B TMEM266 TMEM278 TMEM43 TMEM63C TMEM64 TMEM88 TMPRSS13 TMPRSS9 TMTC1 TNFAIP3 TNFRSF10C TNFRSF11B TNFRSF1A TNFRSF1B TNFSF12 TNFSF4 TNIK TNNC1 TNNT1 TNNT2 TNS2 TOGARAM2 TOR4A TP53BP2 TP53I3 TP63 TPBG TPD52L1 TPK1 TPM1 TPST1 TRADD TRAM2 TRHDE TRIB1 TRIB3 TRIL TRIM45 TRIM62 TRIM9 TRIQK TRMT9B TRPC6 TRPM4 TRPM6 TRPV4 TSPAN12 TTYH2 TUBA1B TUBA1C TUBB2A TUBB4B TUBB6 TVP23C TXNRD2 TYRO3 U2AF1 UAP1L1 UBC UBE2L5 UBE2NL UBQLN2 UGT3A1 UNC13A UNC5D UNC79 UPK3B USP13 UST VAMP1 VAT1L VCAM1 VCL VGF VGLL2 VGLL3 VILL VIPR1 VLDLR VWA5A VWF WASHC2A WASHC2C WASHC3 WBP1L WDFY2 WDR6 WDR62 WFDC2 WNT4 WNT5B WNT6 WNT9A WSCD1 WWC3 XBP1 XKR5 XKR7 XYLT1 ZBTB18 ZBTB38 ZBTB47 ZC3H11B ZCCHC24 ZDHHC15 ZDHHC22 ZFP36 ZFP36L1 ZFP42 ZIC2 ZIC3 ZMAT4 ZNF200 ZNF219 ZNF28 ZNF322 ZNF331 ZNF350 ZNF385A ZNF385C ZNF385D ZNF395 ZNF436 ZNF467 ZNF468 ZNF469 ZNF524 ZNF525 ZNF600 ZNF608 ZNF611 ZNF613 ZNF614 ZNF615 ZNF649 ZNF658 ZNF66 ZNF761 ZNF765 ZNF784 ZNF829 ZNF860 ZYG11A ZYX

Column: develop-153-205552-TableS1.xlsx-DEGs_NF25_laevis_fg_endo_RA_up-ORTHOLOG_HUMAN_SYMBOL
Genes (964): AADAC ABCC2 ABCG2 ABHD1 ABHD12 ABHD14A ABHD15 ABHD4 ABLIM1 ABO ABTB1 ACAD11 ACO1 ACOT12 ACOX1 ACOX3 ACSBG2 ACSL4 ACSL5 ACSS3 ACTA2 ACTC1 ACTN2 ACY1 ACY3 ADA ADAM17 ADAM28 ADAMTS10 ADAMTS3 ADAMTS7 ADAP1 ADCK5 ADCY9 ADD3 ADGRG2 ADH1C ADH7 ADIPOR2 ADM ADPRHL1 AGBL5 AGL AGPAT1 AGPAT2 AGPAT4 AGR3 AGT AGXT AHCY AHCYL2 AIRE AKR1A1 AKR1B1 AKR1C1 AKR1C8 AKR1D1 ALCAM ALDH16A1 ALDH1A1 ALDH3B2 ALDH5A1 ALDH6A1 ALPK1 ALPK2 AMBP AMDHD2 AMFR AMN ANGPT2 ANGPT4 ANGPTL4 ANKH ANPEP ANTXR2 ANXA13 ANXA9 AOAH AP3D1 APCDD1 APLP2 APOA1 APOA4 APOB APOBEC2 APOC2 APOE AQP9 ARF1 ARHGAP1 ARHGAP18 ARHGAP22 ARHGAP28 ARHGAP45 ARHGEF18 ARMH4 ASAH1 ASAP3 ASB12 ASB2 ASB5 ASCC1 ASCC3 ATAD1 ATF3 ATF6 ATF7 ATG9A ATL2 ATP11C ATP13A4 ATP2C1 ATP6V1B1 ATP9B AVPR2 AXIN1 AXL B3GNT3 B3GNT5 B4GALT1 B4GALT5 BASP1 BBOF1 BBOX1 BCAS3 BCL2L10 BCL7B BCR BHLHE40 BICC1 BIN1 BIN3 BLNK BMF BNIP3L BORCS7 BRAP BROX BTBD9 C12orf57 C19orf12 C1GALT1C1 C1orf116 C1orf21 C2CD2 C4A C6 C7 CA14 CA2 CA5B CALCOCO1 CALML4 CAMK1D CAPN13 CAPSL CAT CAV2 CAVIN1 CBLC CBX6 CCDC126 CCKAR CD302 CD74 CDC14A CDC14B CDC50A CDH17 CDHR3 CDK14 CDO1 CDS2 CEBPE CELSR1 CENPK CENPU CEP41 CERK CERS3 CERT1 CFAP157 CFB CFL2 CGA CGREF1 CHCHD10 CHD5 CHID1 CHPT1 CIDEC CISH CLCA1 CLDN34 CLDN5 CLEC14A CLEC19A CLIC1 CLPX CLU CMPK2 CNKSR1 CNNM4 CNPY1 COG3 COL11A1 COL13A1 COL1A1 COL1A2 COL6A2 COL9A1 COL9A3 COMMD5 COMT CORO2A COTL1 CP CPB2 CPLX2 CRAT CRB2 CREB5 CREG1 CRELD1 CRIP3 CROT CRTC1 CRYBA1 CRYBG2 CRYZ CSDC2 CSRP2 CSRP3 CTBS CTHRC1 CTRC CYB5A CYB5B CYB5R2 CYB5R3 CYP1A1 CYP26A1 CYP26B1 CYP2A6 CYP2B6 CYP2E1 CYP2J2 CYP46A1 CYP4B1 DACH2 DAGLB DAP DCDC2 DDB2 DEGS1 DES DGAT2L6 DHCR24 DHH DHRS3 DHRS4 DIABLO DMAC2L DNAAF9 DNAH14 DNAJB6 DNASE1L2 DNER DNM1 DNM2 DNPEP DOCK5 DOK6 DOP1B DPYD DSE DTNA DUSP11 DUSP16 DUSP22 DUSP5 EBP EDC3 EDEM1 EDEM2 EDEM3 EDN1 EDNRA EEIG2 EHD2 EHD4 ELK1 ELL3 EMILIN1 EMP3 ENOSF1 ENPEP ENPP4 ENTPD2 ENTPD5 ENTPD6 EPAS1 EPB41L3 EPB41L4A EPCIP EPHX1 EPHX2 EPHX3 EPS8L2 EPS8L3 ERGIC1 ERMP1 ERN2 ERP27 ERRFI1 ESCO1 EVC EZH1 F10 F12 F9 FABP1 FABP2 FABP3 FADD FAM107B FAM114A1 FAM120B FAM13B FAM167A FAM169A FAM174B FAM3A FAM3B FAM81B FANK1 FBXL4 FBXO32 FBXO4 FCN1 FCN2 FDFT1 FETUB FHDC1 FILIP1 FKBP1B FLNC FNDC3B FOSL2 FOXF1 FOXI1 FOXJ3 FOXP2 FOXRED2 FRAS1 FTH1 G6PC1 GAL3ST1 GALE GALNS GALNT11 GALNT12 GALNT2 GALNT7 GASK1B GATA3 GATA4 GATA5 GATA6 GBA2 GBF1 GC GCLC GCM1 GCNT3 GDF15 GFI1 GFPT2 GFRA3 GHR GJD3 GLA GLG1 GLMP GLO1 GLRX GNPDA1 GNPDA2 GOLM1 GOLPH3L GOSR1 GPD1 GPR155 GPR160 GPR37 GPX3 GRK6 GRTP1 GSTA1 GSTM1 GSTT1 GTPBP1 H1-8 H6PD HAAO HAND2 HAO2 HCRTR2 HDLBP HERC1 HERC2 HINT3 HKDC1 HMGCR HMOX1 HNF1B HNMT HOGA1 HOXA1 HOXA5 HOXB1 HOXB2 HOXB4 HOXB5 HOXC5 HOXD1 HOXD3 HOXD4 HPCAL1 HPGD HPN HRH2 HSD11B1 HSPB7 HYKK HYOU1 IAH1 IDH1 IFI35 IFRD2 IGFBP2 IGFBP4 IGSF11 IHH IL10RB IL11RA IL17RA IL17RC IMMP2L INF2 INHBA INHBC INPP4A INPP5F IPMK IRF3 ITFG1 ITGA7 ITGB1BP2 ITIH4 ITLN1 ITPRIPL2 IYD JAK2 JKAMP JMJD8 JUND KANK1 KCNJ13 KCP KHK KIAA1614 KIT KLB KLF2 KLHL36 KNG1 KRT12 KRT20 KRT7 KXD1 KYAT3 L3HYPDH LASP1 LATS2 LBR LCAT LENG9 LGALS1 LGALS2 LIMK2 LIN28B LIPE LIPH LMBRD2 LMF1 LMTK1 LNX1 LNX2 LOXL2 LPP LRRC10 LRRC20 LUM LYN LYPD1 LYPD6B LYSMD1 LYSMD4 LYZ LZTS2 MAMDC2 MAN2A1 MAP1LC3A MAP2K1 MAP3K1 MAP4K3 MAP4K5 MAP7D2 MAPKAPK2 MASP2 MASTL MB21D2 MBOAT1 MCFD2 MCU ME1 MECOM MEMO1 MET METTL24 MFAP3 MFSD8 MIB2 MICAL2 MICAL3 MICU1 MICU2 MLANA MLLT6 MLXIPL MMP3 MOCS1 MOGAT2 MON1A MPND MPPED2 MPZL2 MSRA MSRB1 MSRB2 MSRB3 MTMR12 MTMR14 MTMR9 MTSS1 MYBPC3 MYH6 MYL3 MYL4 MYL7 MYLIP MYLK MYO6 MYOCD MYOM1 NAGPA NANS NAT8 NBAS NCOA1 NCS1 NDST1 NECTIN4 NEFL NEFM NEK1 NEXN NGEF NHERF1 NINJ1 NIPA1 NKX2-5 NKX6-2 NMNAT2 NMRAL1 NOCT NOSTRIN NOXO1 NPDC1 NR0B1 NR1H2 NR1I3 NR2F2 NR6A1 NSF NT5C2 NT5M NUCB1 NUDT2 NUPR1 NXPE2 OBSL1 OCEL1 OGDHL ONECUT1 ONECUT2 OPTN OSBPL3 OSR1 OSTM1 OTUD7B OXCT1 OXNAD1 OXR1 PAFAH2 PAH PANK1 PAPSS2 PARN PC PCED1A PCK1 PCOLCE PCSK7 PDE4C PDK3 PDX1 PDXK PDZK1 PDZK1IP1 PEX11G PEX5 PFKP PGLYRP2 PHYH PHYHD1 PID1 PIP4P1 PKDCC PLA2G7 PLD1 PLEKHA4 PLEKHB2 PLPP5 PLTP PLXND1 PMM1 PMM2 PMVK PNCK PNRC2 PON2 POPDC1 POPDC2 POSTN PPIP5K1 PPL PPP1R13B PPP1R3C PPT2 PRDM11 PRDX5 PRELID2 PRELID3B PRKACA PRKAG2 PRKAR2A PRKCA PRKCZ PRMT2 PROC PRODH2 PROM1 PROS1 PRSS12 PRTG PSAP PSPH PTGER3 PTGR2 PTGR3 PTP4A3 PTPN6 PTS PXDC1 PXK PXYLP1 QDPR R3HCC1L RAB11FIP1 RAB15 RAB20 RAB22A RAB30 RAB3B RAB3GAP2 RAB8A RAMP1 RAP1GAP2 RARB RASL11B RASSF6 RBM47 RBP1 RBP2 RBPMS RBPMS2 RCSD1 RDH5 REL REST RFX6 RGCC RGN RHBG RHOBTB1 RHOF RIBC1 RILPL1 RIPK2 RIPPLY3 RITA1 RNF128 RNF180 RNF208 ROBO1 RPS27 RSPH6A RSU1 RUBCNL RUSF1 SACK1A SACK1G SAMHD1 SAMTOR SAR1B SCAMP1 SCARB1 SCD SCHIP1 SCYL2 SDF2L1 SEC14L3 SEC24A SEC24D SELENOI SELENOP SEMA3A SEMA3D SEMA3E SEMA4B SERPINA1 SERPINE1 SERPINF2 SESN1 SESN3 SFRP2 SGCB SH2D4A SH3BGR SH3BP1 SH3BP2 SH3GLB2 SH3PXD2B SH3TC1 SHBG SHFL SHISA3 SHISA7 SIRT2 SKI SLC10A3 SLC12A1 SLC13A2 SLC13A5 SLC16A12 SLC17A5 SLC20A2 SLC25A16 SLC25A22 SLC25A42 SLC25A43 SLC26A3 SLC26A6 SLC27A2 SLC27A4 SLC28A3 SLC2A12 SLC2A2 SLC30A7 SLC31A1 SLC33A1 SLC34A2 SLC38A10 SLC38A8 SLC38A9 SLC39A13 SLC39A4 SLC40A1 SLC41A2 SLC5A1 SLC5A3 SLC5A5 SLC60A2 SLC66A1 SLC66A2 SLC6A14 SLC7A2 SLC7A7 SLC7A9 SLC8A1 SLC9A1 SLCO1A2 SLCO1B3 SMCHD1 SMYD1 SNCAIP SNX24 SOAT1 SOD3 SORBS3 SORD SOWAHC SOX17 SPA17 SPAG6 SPART SPATA18 SPHK1 SPRYD3 SPSB3 SRD5A2 SREBF2 SST ST6GAL1 STARD8 STAT2 STAT5B STEAP1 STING1 STK10 STOM STOX1 STRA6 STXBP6 SUCLG2 SUGCT SULT1C4 SUSD2 SYNJ2BP SYNRG TAOK3 TAP1 TAX1BP1 TAX1BP3 TBC1D14 TBX20 TBX5 TCN2 TDRD5 TECPR2 TGFB1I1 TGM1 THBS3 THNSL2 TINAGL1 TLCD3A TLCD4 TLX3 TM4SF5 TM6SF2 TM9SF1 TMC5 TMED1 TMEM11 TMEM135 TMEM178A TMEM229B TMEM252 TMEM255A TMEM267 TMEM268 TMEM38B TMEM45B TMEM62 TMEM63A TMEM79 TMEM86A TMEM98 TMLHE TMPRSS2 TNFAIP1 TNFRSF9 TNNC1 TNNI3 TNNT2 TOGARAM2 TOR1B TP73 TPM2 TPTE2 TRABD2B TREH TRIM24 TRIM26 TRIM3 TRIM54 TRIM55 TRIM66 TRIM72 TRMT9B TSC22D2 TSHZ2 TSPAN1 TSPAN12 TSPAN13 TTC6 TTR TUBAL3 TWF1 TWSG1 UBE2A UBXN6 UCK1 UCMA UCP1 UGGT2 UGT1A1 UGT1A6 ULK1 UNC119B UNC45B UPB1 USH1C USP12 USP13 USP15 USP32 VAC14 VASN VEGFC VIL1 VIT VKORC1 VSIR VTN VWA1 WBP2NL WDR25 WDR44 WDR7 WNK1 WNT5A WWC2 XPNPEP2 XYLB ZER1 ZFPL1 ZNF385B ZNF782 ZNFX1 ZNRF2 ZP4
